Source: Rummagene, which extracts columns of genes from supplementary tables. Genes are given as human symbols even where the study used another organism, and not in the table's order.

Genes (10): TSLP, IL13, IL4, AMFR, CXCL1, ABCB11, CCL2, IL11, IL6, SPINK7
Column: v1.xml-Table_1-Primer

Genes (15): CXCL1, IL4, HIF1A, TSLP, CLCA2, CCL2, KITLG, AMFR, IL6, SPINK7, IL13, ABCB11, TNC, CCL17, IL11
Column: v1.xml-Table_3-GeneID

Paper: PMC2810097
